Paper: PMC12272553
Source: Rummagene, which extracts columns of genes from supplementary tables. Genes are given as human symbols even where the study used another organism, and not in the table's order.

Column: ja5c06505_si_001.pdf-6-Atom1_1
Genes (10): CD82 CDK5RAP1 CKLF MIEN1 NUCLEOLIN PLAC8 POLR3F POLR3G POLR3H TBL1XR1

Column: ja5c06505_si_001.pdf-7-Atom2
Genes (6): C2 C3 C4A C5 C6 PSMD1

Column: ja5c06505_si_001.pdf-8-Atom3_1
Genes (6): C2 C3 C4A C6 POLR3G TBL1XR1

Column: ja5c06505_si_001.pdf-9-Atom2
Genes (6): C4A C5 NUCLEOLIN PLAC8 SUPT20H TBL1XR1

Column: ja5c06505_si_001.pdf-9-Atom1_1
Genes (5): C3 CD82 CKLF POLR3F POLR3G

Column: ja5c06505_si_001.pdf-9-Atom2_1
Genes (6): CD82 CKLF MIEN1 POLR3F POLR3G POLR3H

Column: ja5c06505_si_001.pdf-20-Atom2
Genes (11): C3 CD82 CKLF MIEN1 NUCLEOLIN PLAC8 POLR3F POLR3G POLR3H SUPT20H TBL1XR1
